Paper: PMC7986655
Gene lists read by software from the paper's tables and supplementary files (Rummagene). Names were converted to human gene symbols, whatever the organism studied; row order is not kept.

Column: supplementary_table_3_bbaa001.xlsx-Supplementary_Table_3-Unnamed_3
Caption: Click here for additional data file
Genes (496): TPTE2, RCN1, CORO1C, POLD1, XPO1, BCL11B, CDIN1, CLIP1, PAN3, CSRP1, RFWD3, LCOR, SLC71A1, FGGY, DCAF8, VAV2, RHOT1, GDA, LDAH, SLAMF6, SAMD4A, PDK1, ACO2, SLC30A7, PAPSS1, KCNH1, TPM4, SHKBP1, LRP6, NFIX, ELP5, FSTL1, TTBK2, KLF6, RNF216, RPS5, LYN, NAALADL2, MTO1, ARID1A, SAFB2, ADD1, ABCC1, UBAP2, IRAK1, FTO, LARP1B, GLI2, ANKRD17, BGN, ELP3, TXNDC11, PLOD2, SNX19, XPOT, ZNF609, MAN2B2, FAM114A2, ARHGEF26, NUP153, ALDH1A2, CCDC66, AKT3, LDHA, HECTD1, HIKESHI, MTHFD1L, HSPG2, PRDM2, ACP6, GCLM, DCAF6, DAZAP1, DCUN1D4, PABPN1, UNC79, PHF20, ABHD2, REXO2, SYT7, RBM22, FASN, PDE4B, MINDY3, CUL1, SDHA, ALDH1A1, LAMP2, TCF25, SPECC1, UBA2, ZFR, CTSB, NISCH, CDKN3, TRIM24, PPARA, DENND1A, ASAP1, DYNC1H1, FAM120A, HSP90B1, TSN, SBF1, FADS2, IFNGR2, ACTN4, SOAT1, DDX42, SCARF1, TIMMDC1, BRAF, MPPED2, RNF10, QTGAL, USP10, MMP1, TBCD, ESRP1, SCLT1, UBR1, ABCB10, EPS15, CEP192, GSK3B, JMJD1C, FBXO7, PRKDC, CANX, CECR2, MAPK9, LAMP1, ABCC4, PIP5K1A, FOXO3, IQCK, CSE1L, ATXN10, TMEM65, LIN52, WDR37, CLINT1, RFX8, RANBP9, ZNF652, RELL1, ITGB6, PIK3R1, COL3A1, RFX3, ASPH, MAP2K4, ELOC, RPA2, RAD23B, ABCA9, CCNB1, TOP2A, ZNF483, CHD7, FLNA, LPXN, DMAC2, ROBO2, NOLC1, NEK6, MED24, SULF1, SATB1, GTPBP3, TCEA3, RHOBTB3, MAPK1, IRAK3, PIK3CB, LATS1, NSUN2, PIMREG, TRIO, SUSD1, PALLD, GSDMB, MCTP1, SLC9D1, TAF15, NT5C2, NPM1, AKT2, SOX13, SLC1A4, RAD54L2, AMOTL1, VRK1, ZNF608, FIP1L1, CDC27, CADPS2, STXBP5L, EFCAB11, CSNK1G1, CDK13, PWP2, IARS1, TADA2A, CXXC5, ZCCHC7, FGFR1, PIGB, FAM120B, CTDP1, ELMO1, SRGAP1, EML5, GTF3C5, CFH, ERC1, KCNQ5, VDAC3, SLAIN1, USP36, HIPK3, SMO, MYLK, ADGRL2, DHCR24, SP100, NOTCH1, NOL10, TGFBI, VMA21, PDE3A, DENND4C, PTN, IPO11, SLIT3, CDK6, TENT2, RAPGEF5, CLIP2, CACNA2D1, ANXA1, SMOC1, USP3, NFIB, GLG1, RHCG, MTRF1, SLC25A25, CRIM1, DOP1B, HAS2, NHS, GADD45A, FAM168B, ANAPC7, MORC3, ADAMTS6, UNK, ELK4, NEK9, SH3PXD2A, ITCH, SNAP47, FKBP8, SMYD4, MED13, LAPTM4A, BIRC6, WDR48, SHPRH, USP22, NRIP1, EGFR, GFRA1, FRMD4A, GALNT17, NBAS, KLHDC10, ARIH1, ZNF148, UNC13C, DOCK1, DNA2, VPS33B, LAMA3, BNC2, LRIG1, SNX27, PDXK, NIN, YEATS2, RUSC2, DTNA, PICALM, CRKL, MYH9, ATP8B1, CTNNA2, CELSR1, SNTB2, WDR27, ARFIP2, GPATCH2L, DPYD, TROAP, NMD3, CHSY1, RNF121, ETFA, FAF1, TNS4, DGKD, CHD9, NNT, HGD, DPH7, EHD2, COL1A2, ATRNL1, BCAR3, RSF1, PTK2, CNIH4, SLC25A15, ACVR2A, PSD3, TATDN3, SEC24A, HNRNPF, TP53, B3GALNT2, CCT3, PARD3, NUP160, HMGCS1, SPTAN1, GARRE1, VIL1, PHYKPL, DNAAF5, PPP1R13L, R3HDM1, ARPC1B, TOP6BL, NT5DC2, ABTB1, SPIN1, UBR5, KLF13, COL5A1, CDK14, ATIC, PUM3, FN1, SERPINB5, EPHB4, SOBP, PRKCB, SEMA4B, QKI, RSL1D1, GSTP1, RNF111, CNTROB, MASP1, KRT81, CCNYL1, GLIS3, ARHGAP26, ZKSCAN1, PDE7B, KRT75, XBP1, SYT15, MAN1A2, RIMS1, MAPK8, THSD1, FANCA, SCMH1, CGNL1, ANKRD12, NF1, THBS2, VCAN, BRIP1, ZDHHC4, PABPC1, AFF2, FOXRED1, WNK1, TUBGCP3, MAP4K3, TC2N, AFAP1, CUL5, FBXW7, YES1, RTN4, DGCR8, AFF1, PRKCI, SRCAP, LRPPRC, ZNF700, GNB4, CACNB4, STON2, B4GALT2, NAB1, BANP, ZC3HC1, SMARCA5, DLGAP4, PLEKHA2, PNPT1, CD44, RPH3AL, CEP128, TRAPPC6B, ZNF536, FAT1, HIPK2, TFPI, SLC16A12, MED12L, AXL, LDLRAD3, KHDC4, UBQLN1, TNS3, SETD2, FAM53B, LAMC2, PSME4, ARAP2, PIGV, POMT1, FUT8, EIF4B, SNRK, KIAA1549L, ARVCF, SLC8A1, ARHGEF12, PRRC2B, PGC, PRELID2, ZNF292, STIL, TAF1, CHCHD10, GRB10, LAMC1, CSF2RB, HECW2, LARP4, KCNN2, ST3GAL3, SETD3, ADAM22, MFN2, OXCT1, ACACA, DYM, METTL3, OLA1, KLHL20, STIM1, RORA, EIF4G3, NQO1, NAV3, CHMP5, DHPS, ASAP2, ATG4C, GSPT1, NOX4, C6orf132, ASH2L, BEND6, WDR26, FAM169A, CD99, WDR77, HSP90AA1, MFSD2A, ARHGAP5, ATP2B1, SIAE, IGF2BP3, EEFSEC, MEMO1, ADCY1, ANXA2
